Paper: PMC11602480
Source: Rummagene, which extracts columns of genes from supplementary tables. Genes are given as human symbols even where the study used another organism, and not in the table's order.

Column: Table4.xlsx-NSCLC_related_DEGs-Tag
Genes (447): PLPP2 SUSD2 CSRNP1 CDCA5 RNASE1 CDKN3 ESAM FLRT3 EPAS1 PRAME LRRC32 LIMCH1 SLPI DUSP1 CST1 LIMS2 GJB3 AGTR2 ADH1B EMP2 HBA2 CLEC3B GJB2 GJB6 TPX2 C16orf89 PCLAF NECTIN1 FGFR4 ANXA3 SLC1A1 SPOCK2 TP63 HBB FGD5 MMP10 GIMAP8 SPN CA4 ARHGEF15 SCN7A ITGA8 COX4I2 TNS1 ACADL ZWINT RETN RTKN2 SFN CIMIP1 FOLR1 LAD1 VIPR1 SEC14L6 NME1 TBX4 BTNL9 CRTAC1 GPX3 PRX CHRDL1 ABCA8 C5AR1 SACK1D CDCA7 VSIG4 DUOX1 KIF2C ALOX15B DSC3 PPBP CLDN18 LRRK2 PGC MYZAP SELP MAMDC2 ATP13A4 PRG4 SPRR1A MYBL2 MARCO MYCT1 KIF4A NECTIN4 PLA2G4F PROM2 FOXM1 SLIT3 C1orf162 ITM2A CCNB2 CYP24A1 MCM2 SLC2A1 CDH3 SPRR2D ADAMTS8 MRC1 KRT14 CACNA2D2 MDK ABI3BP GIMAP6 NR4A1 ABCA3 ALPL LYPD3 THBS2 CGNL1 CENPA PECAM1 ADRB2 CALCRL PEBP4 KRT17 RHOV LYZ TPPP3 NEK2 CD93 GPIHBP1 SFTA2 ARHGAP31 SCGB1A1 CDCA8 FOXF1 ACVRL1 RRAD CAV2 SOX2 ECT2 NAPSA KCNK3 GPR87 PITX1 TNS4 CD36 OLR1 SPRR3 ADRB1 CLIC5 CBLC TIE1 SERTM1 PLAU MSR1 KANK3 NRGN OGN SLC6A8 IL7R IQGAP3 CEP55 DLGAP5 PYCR1 EFCC1 KLF2 GAPDH CA9 PAPSS2 MFAP4 C1orf116 S100A2 GLIPR2 SFTPC LPL WIF1 TOP2A CTHRC1 SH2D3C TCF21 CDK1 VWF FAM162B AOC3 IGSF9 ANOS1 MMP11 PPP1R14B MKI67 CLCA2 NDNF LYVE1 STEAP4 ACKR1 GPT2 LAMP3 NUSAP1 RAMP2 NCAPH LMO7 NXPH4 PERP MMP12 TGFBR2 FBP1 SAPCD2 MS4A15 SELENBP1 CEACAM5 CDC6 SPRR2A MMRN2 GGTLC1 DSP SACK1A MYADM MCM4 CD52 CYP27A1 SLCO2A1 COL10A1 GKN2 LDB2 FCN3 DMBT1 ATOH8 ANKRD1 TMPRSS4 SCGB3A2 MMP28 FHL1 GJB5 SLC39A8 LRRN4 CSF3 TEK EDNRB HSPA12B IL33R CADM1 NTN4 FAM107A HIGD1B SCGB3A1 INMT SLC6A4 GPD1 CCL23 CENPF CXCL13 PTPRB CDH5 CCNA2 PODXL2 COL11A1 HPGD SERPINA1 HHIP GNG11 A2M SFTPA1 CDC45 DOK2 ALOX5AP SERPINB5 NQO1 VSIG2 IGFBP3 SPAG5 BUB1B MMP13 TROAP PAFAH1B3 ZNF385B SFTPD COL17A1 TMEM132A LARGE2 CPA3 CYYR1 ITLN1 CLEC14A AGER CXCL14 LRRC36 UCHL1 JAM2 MMP1 IL33 STX11 ITLN2 GDF10 FOXA2 PIGR PLAC9 GRK5 PRC1 FOS AQP4 ECRG4 COLEC12 ETV4 ALOX5 KRT5 C1QB MCEMP1 DLC1 TMEM139 PTTG1 ANKRD29 RPL39L MELK TMPRSS11E GPRC5A CDT1 PI3 RGCC SPARCL1 HMGB3 CFD PID1 LTBP4 CXCL2 KIFC1 EDN1 PTGDS RAI2 CAVIN2 TRIP13 SEMA3B C11orf96 HSD17B6 TK1 HMGA1 HLA-DRB5 KIF11 PSAT1 SCEL TMEM125 TMT1A FERMT1 IQANK1 ADGRF5 VEPH1 RASGRF1 ROBO4 KRT15 CHI3L2 BIRC5 KIF20A GINS1 SPRR1B MYRF SEMA3G KRT6B B3GNT3 RAMP3 NCKAP5 ANLN ASF1B MGAT3 TENT5B WWC2 CCNB1 RECQL4 HSPB8 FMO2 GPX2 COL1A1 RRM2 SPP1 LY6D MS4A7 KRT13 HBEGF ALDH3B2 COL3A1 PDK4 AGR3 HJURP NPNT GPM6A FOSB AURKB EFEMP1 ENTREP1 C4BPA GPA33 RBP4 SLC34A2 CLIC3 TMEM100 CDC20 NUF2 JCAD TNXB AQP1 GIMAP7 MT1M HSPB6 EEF1A2 SCARA5 CYBRD1 PBK ALDH3B1 C7 KRT16 NPR1 CNFN S100A7 CALML3 VEGFD SFTPB CRABP2 DPYSL2 KRT6A ECSCR C1QA UBE2T FGR HYAL1 COL7A1 AURKA EMCN FHL5 SLC7A5 PLK1 CLDN5 PLA2G1B PTHLH UBE2C LGI3 PKP1 CCN5 CAV1 DES CYP4B1 FABP4 AKR1B10 OSCAR CPB2 UPK3B C14orf132 DSG3 PRELP SLIT2 SFTPA2 AKR1C2 S1PR1 TNNC1 SLC46A2 MYH11 FBLN5 KPNA2 PTPN21

Column: Table5.xlsx-NSCLC_related_LRGs-rownames_data
Genes (229): OGN CLCA2 GPA33 HBEGF TEK ADRB1 FBP1 GAPDH CHRDL1 EMP2 PI3 ATOH8 CDKN3 MYH11 TP63 ALOX5 HMGB3 ALOX5AP SH2D3C SFTPB AKR1B10 SPP1 SLPI IL7R SELP TOP2A SUSD2 CACNA2D2 PDK4 SLC2A1 LAMP3 UBE2C PEBP4 COLEC12 NRGN RRM2 CDK1 THBS2 PKP1 IL33 PERP KIF4A PYCR1 LPL MARCO CLEC14A MYZAP C1QA PSAT1 A2M MYRF NPR1 PID1 SOX2 GDF10 B3GNT3 KIF20A PRG4 NR4A1 CPB2 PBK ZNF385B ARHGAP31 DLGAP5 GPD1 CHI3L2 BUB1B LAD1 AURKB CD36 CCNB1 SCN7A OSCAR C1QB STX11 CDH3 IL33R NXPH4 NEK2 RRAD KRT15 FHL1 VSIG4 LTBP4 GPRC5A MMP13 LYZ TNS1 LDB2 HSD17B6 NECTIN4 EDN1 FGFR4 VWF SPOCK2 CDT1 S1PR1 FOXM1 GJB2 MSR1 LRRC32 SLC46A2 CRABP2 ACVRL1 GPX3 SFTPD CCL23 HMGA1 SFTPC ALOX15B HYAL1 SEMA3G ADRB2 FOXA2 KRT17 LRRK2 DOK2 CXCL2 ALPL AQP4 FERMT1 PRC1 AGTR2 NCAPH CD93 CAVIN2 DUSP1 NME1 DUOX1 OLR1 GKN2 CSF3 SLC39A8 FOSB CCNA2 KLF2 HHIP ECSCR ETV4 SLC7A5 GIMAP8 LYVE1 UBE2T SCARA5 AURKA DSC3 PPP1R14B LARGE2 MYBL2 CTHRC1 CDCA7 CLDN5 NQO1 KPNA2 COL3A1 SFTPA1 CXCL14 MCEMP1 SERPINA1 TMEM100 RGCC KANK3 GPT2 CLDN18 CST1 SEMA3B PRX CDH5 IGFBP3 FGD5 PPBP MMP11 VEGFD RETN CAV2 AQP1 ESAM MMP10 C5AR1 ACKR1 AOC3 CENPA FABP4 DSP FGR PROM2 MGAT3 CXCL13 SPN INMT TNS4 GIMAP6 TGFBR2 TPX2 MMP1 COL1A1 SFN CYP4B1 COL11A1 C7 VIPR1 MT1M FOXF1 PECAM1 PTPN21 ANKRD1 HSPB8 DSG3 NUSAP1 MRC1 MMP12 SELENBP1 CDC6 CD52 SPRR3 COL10A1 NDNF RECQL4 ANXA3 SPRR2D PRAME STEAP4 CEP55 AGER GPX2 MMRN2 CCNB2 FOS COL17A1
